Source: Rummagene, which extracts columns of genes from supplementary tables. Genes are given as human symbols even where the study used another organism, and not in the table's order.

Genes (6): PRB3, MSH5, CLIC1, GPANK1, BAG6, C6orf47
Column: main.nxml--Groups
Caption: The clinical results of battery experiment 1 were shown in **Table 4**  Battery experiment 1: anticoccidial effects of different herbs in chickens infected with E. tenellaG1G2G3G4G5G6G7G8G9G10

Paper: PMC9449852
